Source: Rummagene, which extracts columns of genes from supplementary tables. Genes are given as human symbols even where the study used another organism, and not in the table's order.

Genes (7): CD40LG, CD70, FASLG, LTA, TNF, TNFSF10, TNFSF12
Column: nihms539274.nxml--mRNA
Caption: SYBR green protocol. Primers were designed using the Beacon Design software (Bio-Rad, Hercules, CA; **Table 1**)  Primer sequences used for real-time reverse transcriptase-PCRTNFSF1TNFSF2TNFSF5TNFSF6TNFSF7TNFSF10TNFSF12

Paper: PMC3946757
